Paper: PMC3372457
Gene lists read by software from the paper's tables and supplementary files (Rummagene). Names were converted to human gene symbols, whatever the organism studied; row order is not kept.

Column: 1471-2105-13-S9-S5.nxml--Gene
Caption: Table **1**  Top 10 gene predictors from the within-gene MDR analysis stepSYKKATNAL1NIBPERGZNF385BZADH2NEBLSYT6PTPRSKCNIP1
Genes (10): KATNAL1, TRAPPC9, PTPRS, KCNIP1, SYK, ERG, NEBL, SYT6, PTGR3, ZNF385B
